Paper: PMC13679605
Gene lists read by software from the paper's tables and supplementary files (Rummagene). Names were converted to human gene symbols, whatever the organism studied; row order is not kept.

Column: v1.xml-Table_2-Item
Genes (7): KRT1 KRT10 KRT3 KRT4 KRT5 KRT7 KRT9
